Gene lists read by software from the paper's tables and supplementary files (Rummagene). Names were converted to human gene symbols, whatever the organism studied; row order is not kept.

Genes (22): OSBP VCP THADA NCOR1 CALD1 EEF2 AQP3 SPCS3 ATMIN EMC6 PTPN3 KRAS MTRR INTS5 RABAC1 STAT3 ACVR1B PDIA3 PLGLB1 TMEM41B TJP2 SHMT2
Column: v1.xml-Table_2-Gene_name

Paper: PMC6063369
